Gene lists read by software from the paper's tables and supplementary files (Rummagene). Names were converted to human gene symbols, whatever the organism studied; row order is not kept.

Genes (13): AZGP1, BTD, C1QB, C1R, C1RL, C2, CPN2, GPX3, MRS2, ORM1, SERPINA1, SERPINA3, VWF
Column: CTM2-15-e70201-s002.docx-3-Increased_proteins_in_the_mild_COVID-19_groups_1; CTM2-15-e70201-s002.docx-3-Increased_proteins_in_the_mild_COVID-19_groups_2

Genes (5): APOA4, C2, FETUB, KLKB1, PON1
Column: CTM2-15-e70201-s002.docx-6-Decreased_proteins_in_the_improved_groups_1

Genes (96): ABCD2, ACTG1, AHSG, ALDOA, AMBP, APMAP, APOA2, APOA4, APOC3, APOC4, APOD, APOF, APOL1, APOM, ATP9A, ATRN, AZGP1, BLVRB, BTD, C1QA, C1QB, C1QC, C1R, C1RL, C1S, C2, C4BPA, CD14, CD5L, CFB, CFHR1, CFHR2, CFHR3, CPN2, CRP, CYP21A2, DCD, ECM1, EFEMP1, ERVMER34-1, F13B, FCGBP, FCN3, FETUB, FN1, GP1BA, GPX3, GRIK3, HABP2, HBB, HBD, HRG, IGFBP3, ISOC1, KLKB1, LBP, LCAT, LDHB, LPA, LYST, MASP1, MASP2, MMP9, MRS2, ORM1, PLTP, PON1, PON3, PPBP, PRDX2, PRDX6, PRG4, PROC, PROS1, PROZ, PZP, QSOX1, REG1A, RYR1, SAA1, SAA2, SAA4, SCN2A, SELENOP, SERPINA1, SERPINA10, SERPINA3, SHBG, SRGN, TAF1A, TFRC, TKT, TOP2A, VASN, VWF, XPNPEP1
Column: CTM2-15-e70201-s001.xlsx-S1-Unnamed_0

Genes (17): APOM, AZGP1, BTD, C1QA, C1QB, C1R, C1RL, C2, CPN2, FN1, GPX3, MRS2, ORM1, PROC, SERPINA1, SERPINA3, VWF
Column: CTM2-15-e70201-s001.xlsx-S2-Unnamed_0

Paper: PMC11772101
